Paper: PMC6734331
Gene lists read by software from the paper's tables and supplementary files (Rummagene). Names were converted to human gene symbols, whatever the organism studied; row order is not kept.

Column: 12935_2019_Article_953.nxml--Gene
Caption: A PPI network was obtained for a total of 4**3**  Top 20 PPI network topology property scoresCLTCMYCTFRCMAPK14CCNA2RB1SH3GL2CEBPBHIST1H2BDPRKACAHIST1H2BNHSPA8DVL2PRKACBCEBPASLC2A4RXRAPSMC1KIF4APSMB10
Genes (20): B9D2, BUB1, CCNA2, CCNB2, CDC20, CDCA8, CLTC, DVL2, DYNC1I2, H2BC15, H2BC5, HSPA8, KIF11, KIF20A, NAPA, PPP2R5D, PRKACA, RACGAP1, SH3GL2, TFRC

Column: 12935_2019_Article_953.nxml--Gene_1
Caption: A PPI network was obtained for a total of 4**3**  Top 20 PPI network topology property scoresCLTCMYCTFRCMAPK14CCNA2RB1SH3GL2CEBPBHIST1H2BDPRKACAHIST1H2BNHSPA8DVL2PRKACBCEBPASLC2A4RXRAPSMC1KIF4APSMB10
Genes (20): CCNA2, CDC20, CLTC, COL1A2, COL4A5, DVL2, H2BC15, H2BC5, HMGCS1, HSPA8, L1CAM, MAP3K1, MAPK14, MYC, NAPA, NCAM1, PRKACA, PRKACB, RXRA, TFRC

Column: 12935_2019_Article_953.nxml--Gene_2
Caption: A PPI network was obtained for a total of 4**3**  Top 20 PPI network topology property scoresCLTCMYCTFRCMAPK14CCNA2RB1SH3GL2CEBPBHIST1H2BDPRKACAHIST1H2BNHSPA8DVL2PRKACBCEBPASLC2A4RXRAPSMC1KIF4APSMB10
Genes (20): CCNA2, CEBPA, CEBPB, CLTC, DVL2, H2BC15, H2BC5, HSPA8, KIF4A, MAPK14, MYC, PRKACA, PRKACB, PSMB10, PSMC1, RB1, RXRA, SH3GL2, SLC2A4, TFRC
